Source: Rummagene, which extracts columns of genes from supplementary tables. Genes are given as human symbols even where the study used another organism, and not in the table's order.

Genes (77): HOMER2, BMPR1B, PPL, NR0B1, PTPRR, TP53TG3D, TP53TG3C, PRKG2, FMO5, KCNK15, KCNH5, ARC, KIF6, TRIML2, HRCT1, PAX8, CST2, SPATA31A3, MPZ, APOC2, CT47A5, CT47A9, NAALADL2, COL4A5, CT47A1, ACSM5, CAMK1G, CCR10, C4B, CDH7, SLC22A4, PCDHGB5, ITGA7, CT47A6, TMT1B, MAEL, TMEM255A, SPATA31A1, TCERG1L, C4A, RDH5, SULT1C2, CTTNBP2, CT47A4, NELL1, SSX2B, SPATA12, PCDHGA3, ITGA3, LHFPL1, FIBCD1, XKR3, RASGRF1, CT47A8, CT47A3, TP53TG3, CT47A12, KLKB1, TP53TG3B, SCGB1D2, XAGE3, CT47A10, OR7A5, SCUBE2, YPEL4, SERPINA1, CT47A2, PCDHGA2, SSX2, PCDHGA5, SPATA31A7, SMPDL3B, CT47A11, SLC44A3, DOK7, TCN1, ADPRHL1
Column: table_s2_markers_elad055.xlsx-Melanoma_state_immune_markers-AP1

Genes (77): ABCA8, C6orf141, TF, CHGB, PCDHB6, HP, TRPV4, CYP4X1, ZNF560, GRIA2, CD163L1, ITGB4, GABRA2, ACADL, FNDC4, PPP1R1B, GAL3ST1, GPR37, PAGE2B, PCOLCE2, MUC5B, ACOX2, TNFRSF11B, SAA1, SFRP1, ART3, GPC6, DAPL1, LRTM2, S100P, SRPX2, NDUFC2-KCTD14, CAMP, ANO1, TERT, TMEM158, HS6ST2, PCDHB7, AP3B2, PCDHB2, NPTX2, VCX, CTAG1B, IGFBP2, PHKA1, CP, GABRE, VIT, SPINK5, SPTSSB, GJA5, FST, TFAP2B, CNTN3, HAPLN1, EGFLAM, NGEF, MYCN, AQP1, EDIL3, GALNT5, SSUH2, SORCS2, MAGEA4, NAA11, ITIH6, GAP43, CTAG1A, LHX1, SYTL5, DLX6, BDKRB2, FOLH1, REM1, PAGE2, FAM20C, TFF2
Column: table_s2_markers_elad055.xlsx-Melanoma_state_immune_markers-AP2

Genes (77): GZMK, PLD4, GPR174, ARHGAP9, CCR5, JAKMIP1, TBC1D10C, MATK, TNFRSF13C, NCKAP1L, GATA3, UTS2, CD7, BCL11B, PTGIR, CD247, KCNA3, CD3E, CTSW, CD8A, ITK, STAT4, TIGIT, FCER2, APBB1IP, ZNF683, FAAH2, IL2RG, CD2, CD8B, RASGRP2, SPOCK2, BIN2, TBX21, VAV1, BANK1, S1PR1, CACNA1I, CNR2, CD180, CD6, CLNK, ZAP70, FCRL3, PPP1R16B, P2RY10, WAS, SIT1, S1PR4, ZBED2, CD37, RCSD1, SAMD3, PARP15, LCN8, GZMA, GIMAP1-GIMAP5, IKZF1, RASAL3, MYO1G, SH2D1A, RHOH, CD1C, TTC24, KRT86, CXCR3, GIMAP6, UBASH3A, CYTIP, IFNG, FASLG, SLC27A2, SIRPG, SASH3, LAIR2, PCED1B, CARD11
Column: table_s2_markers_elad055.xlsx-Melanoma_state_immune_markers-immune

Genes (493): PHLDB1, ANKRD44, SHMT2, MID1, RGS10, RHOJ, STARD10, ETNK2, HRNR, CTSK, NAGK, VPS72, CAPN3, IL6R, RPS3, CDC42EP1, SWAP70, ADAMTS2, SNX6, STXBP1, LAMA1, VANGL2, RASA3, SPTBN1, CDK2AP2, REV3L, CUEDC2, GSTP1, FBL, XG, CTSF, JOSD2, FAM53B, SRD5A3, DUSP12, SLC19A1, EPS8, SLC24A4, CRACD, TSPAN10, FAM174B, ATXN10, GPR143, GYG2, SYNGR1, TTC39A, SLC43A3, ATAD1, XYLB, RPP25, C21orf91, NF2, IQGAP1, SIGIRR, RPS19, DAP3, MGST3, RPL29, NOA1, ZNF704, MOB3B, HSPA2, MCF2L, PTPN14, RCAN1, TUBB2A, RAB9A, PNPLA3, FBXO7, TBC1D16, GAB2, MAP1LC3A, MCC, ANKRD39, TPM3, CRYL1, TUBB6, UQCRFS1, EXOC1, UBQLN2, SRCAP, ANXA7, MAPKAPK3, NPL, MBP, PLEKHF2, LSS, GBF1, NDUFV1, SNAI2, TMEM268, PEMT, ACP7, SMC3, BPHL, BLVRB, PMEL, MPZL1, DLGAP1, ZNF662, MYO1E, C1orf198, RAC3, WIPI1, BZW2, FGD1, TSPAN4, GAREM2, HAGHL, MLPH, CCND1, SPR, GRSF1, VIM, ISOC2, PYCARD, DOCK1, RPS4X, SFXN3, NARS2, TOM1, NID1, RPS24, DAB2, SDHC, DLL3, CELF2, ANXA5, CHCHD6, CRTC3, CHIC2, SCRN1, EGFL8, FIBP, BUB3, SH3PXD2A, MAST3, GALNT2, RLF, ATP8B2, QPRT, C10orf90, PEPD, ZFP36L1, PPP2R5C, MC1R, VPS53, HS1BP3, ADSL, ARHGAP4, PPA1, ETS1, CELSR1, LMCD1, ZNF518B, SNX8, CIBAR1, CLCN5, ASAP1, RAB27A, PIP4K2A, MYO5A, TRAPPC1, ADHFE1, KIF17, ILKAP, RPL31, XPNPEP1, RAB36, KLHL9, AP1S2, GLRX3, DIPK1A, TTYH2, TRIM2, ARNT, CCS, MYEF2, UBLCP1, STX3, GMPR, RPL6, FLYWCH1, GCNT2, MTHFD1, GPI, ABR, PLEKHG3, IL16, POGK, ITPKB, TMEM134, SEPTIN11, UTP11, LMNA, SYTL2, GET1, TMC6, LDLRAD3, NBPF1, OAT, MLANA, METTL9, SLC5A4, ECHS1, HDHD5, GNPDA1, PAG1, BOLA2, LSAMP, AHNAK2, SIRPA, MITF, TUBB3, PNPLA4, SKAP2, ADD3, HPS4, RALB, UBE2G2, HSPA12A, RPP30, PQBP1, HDGFL3, RGS12, ISYNA1, SEPTIN9, DMKN, ADAR, PAFAH1B3, GK, PTTG1IP, SLC7A1, PRAME, XRRA1, SORD, NRP2, TOP1MT, KIFAP3, GSTO1, LRRN4CL, RPL38, SERPINH1, SCIN, TPM4, PLTP, MXI1, SOAT1, ISG15, ZMIZ1, GYPC, ENTPD1, SRGAP1, P2RX7, RPL13, TRPV2, FADS1, TDRD7, ARHGEF1, GNL3L, GPM6B, SLC41A1, LRRC2, HUWE1, DEF8, OCA2, SCD, HNRNPR, IPO5, ZEB2, DPP7, ALDH1B1, MAGED1, GREB1, SAMM50, CACUL1, PIR, MAP3K13, MMS19, FAM178B, CPM, SGK3, CNRIP1, HPS1, INPPL1, LY6K, BMP7, DENND10, MYH10, UNC13B, KLHDC8B, BNC2, CDC16, ST7, PFN2, RBMS1, SMAD5, OFD1, PAICS, POGZ, PPDPF, FABP5, NAV2, PDE4D, PCTP, IGSF11, STK32A, DAPK1, HACL2, CXorf38, ACBD6, ACP5, TUBGCP2, ACADSB, RDH11, WDR81, DUSP3, SPART, SCARB1, TRAPPC5, UHMK1, UBL3, GLUL, PRKD3, SAE1, QPCT, BCOR, SLC71A2, SPATA20, LDB3, MICAL1, PDE10A, PPM1H, C11orf24, PLEKHH1, S100A10, RUNX3, VEPH1, CDH3, KIRREL1, BNIP3, SLC24A5, MAD1L1, ANXA6, TFAP2A, KBTBD12, SS18L1, ERICH1, MAX, PLXNC1, HES2, SERPINF1, KCNAB2, TRIM63, TRIB2, GALE, SEMA6A, LIMA1, GM2A, TBXA2R, PTPRS, ESRP1, PHACTR1, RBFOX2, PRKCD, HCFC1R1, TACC1, SFT2D2, TUBB4A, ANP32B, NENF, PAX3, TMEM165, CYP27A1, TPCN2, MET, SLC50A1, PIGM, IFI16, INPP4B, CTSH, GDF15, SORBS1, RAB6B, PRKCE, ADISSP, UQCRB, PDCD5, EPS15, TULP4, BAIAP2, RAB38, PDK3, SREBF2, ITM2C, FMN1, UVRAG, CTBP2, NBPF3, TSPAN14, PALM2AKAP2, HSD17B14, PABPC1, FOXRED2, RNF144A, BIRC7, KIFBP, EEF2, NPM3, ACTR2, TTYH3, SUCLG2, MOSPD2, RPS16, H2AC25, TUBA1C, TRABD, RIPOR1, BOLA2B, ST6GALNAC3, SLC1A4, PYGL, PPP1CA, COG2, SLC45A2, NDUFA3, DCAF7, FBLN1, CHMP2B, GAS2L3, SLC7A8, KREMEN1, ZFHX3, DCT, OTUD7B, FHL2, APP, SRSF5, CTNNB1, SFXN1, HSD17B11, SLC7A5, RUFY3, CAMK2D, GNAL, CHD1L, CDC42BPA, SYAP1, PTP4A1, IDH2, WASHC4, MCAM, MMP17, ATP11A, CA14, PIK3CD, PRDM2, FH, AHCY, LIPA, CPT1A, BCAN, GGA1, PPP6R3, GEMIN8, TRPM1, IGSF3, MRM3, SCML4, RUSC1, PES1, PKNOX2, PTP4A3, ADAM15, TRIM25, BTG3, TNFRSF14, ISG20, ABCC9, EDNRB, H1-0, MICAL3, SMS, STXBP2, FXYD5, MARCKS, TBC1D22A, PRXL2A, RSU1, PARVB, DUSP23, PRELP, PAXX
Column: table_s2_markers_elad055.xlsx-Melanoma_GSEA_state_markers-Melanocytic

Genes (487): PDHA1, OSBPL9, EVI5, ST3GAL5, PUF60, WARS1, CLEC11A, LAPTM4B, RNASE1, TDRD3, BMX, NRN1, RPS24, RPS7, CKB, GNL3, KIT, NUDT19, PRMT1, RPL18A, LDHB, GLDC, EIF4EBP1, CEP170, NDUFA11, IGF2BP3, KRABD1, EMP3, TMEM54, LAMTOR5, FH, CDC42, PSMD7, C19orf53, UQCR11, FXYD3, FARSA, RPL10, DHRS3, GSTO1, PSMA2, TBL1XR1, MMP16, ELOVL2, RPL36, ATP5PB, RPL28, PWP1, ATP5MF, RPL22, LRRC58, RAD23A, COX6B1, COPS8, PRPF38B, MRPS12, FHAD1, SNX10, FTL, DYNC1I2, MT1G, MDH2, PITHD1, S100A10, ST6GALNAC3, GNG5, RND3, SF3B1, PRRC2C, RPL37A, CNBP, DST, RPL17, NAV1, EIF3K, SDHB, EEF1B2, RPL13A, VDAC2, RDX, UBA52, NUTF2, RAPGEF5, ASAP1, SLC25A13, TIMM50, NLGN1, RPL18, LAMB1, DBI, TNC, RPL36A, YARS1, ARHGEF7, PDCD6IP, ISOC2, MAP2K3, ANAPC5, ECH1, ETS1, LRRC47, MGST2, UBA2, NAA15, UQCRFS1, RAP2B, UBE2I, TOP1MT, C5orf15, RARB, WSB2, WDFY1, SORL1, YTHDF2, PHGDH, ERCC1, FCRLA, C6orf62, RPL14, FSTL1, GFOD1, PSMA5, NCK2, EIF2S3, NFIB, IFITM1, PGK1, MRPL44, RPS15, ARGLU1, CDC37, TXN, DNAI3, VDAC3, SLC16A1, EIF5A, NOP58, RPS19, SDCBP, DR1, NUCLEOLIN, CPNE1, TARS1, RPS2, EIF4G2, VDAC1, FAM3B, SSB, SRP9, ZEB2, TCF3, GPI, UQCRH, EPHA3, SNRPC, DNAJC2, PPIE, CLIC4, GNAI3, MTDH, RPS28, TFAP2A, IARS1, BUD31, NAMPT, HMGB1, DNTTIP2, HNRNPL, ANKRD28, ATP5F1B, GAS7, COL15A1, OAZ1, RPL15, HSPD1, GADD45GIP1, SERBP1, RPL10A, C8orf33, EEF2, HAS2, RAMP3, PABPC1, HNRNPC, EIF3I, PPIA, PYCR1, LZTS1, RRP15, EYA1, YBX1, NID1, PCDH7, TPI1, ARPC2, PSMC4, HNRNPUL1, NAP1L1, SEPTIN7, NPM1, RANBP1, IL13RA2, CYC1, SINHCAF, RPL5, RBP7, TUFM, PRELID1, HNRNPH1, DARS1, SLC7A1, SAFB, TKT, GPNMB, TIMM13, DCT, ACTB, WDR43, YES1, MARCKS, SMARCA4, RPL8, HK1, APP, RPS21, NINJ1, LSM14A, PGAM1, TUB, CCT5, MXI1, NME1, MAP3K13, EPRS1, PSMD14, SAP18, KHDRBS1, HSF1, RBM6, GFRA3, OAT, RPL30, DAP3, PSMD8, RABAC1, PPM1H, CCDC80, NFIC, REEP4, AP3D1, POLD2, ROR1, MOXD1, SRP14, MRPS18B, RAMP2, RABGGTB, GGH, UCHL1, RPL29, EIF3G, BHLHE40, MIMS1, UFM1, HLA-DPA1, RIPOR2, RNF128, RPS9, PTPRZ1, EDNRB, TBX2, NDUFS7, DNPEP, CADM1, ADAM19, GOLGA4, PDCD5, CYCS, RPL39, RPS15A, FASTKD4, MYO10, NDUFB3, SEMA5A, RPLP0, NUP62, RPL7, H2AZ1, RACK1, RPS25, CDCP1, MT1M, GPX7, ADAMTS1, CXCL1, ADCY1, MRPL4, HACL2, MTHFD2, BAALC, TSC22D1, SNRPD1, C1QBP, NPDC1, ILF3, TXLNA, EGLN1, CBS, ATP5MC3, CAPZA1, CTSK, SCD, FBL, MRTO4, TBC1D7, NUCKS1, AGT, CIBAR1, SRRM1, RPL11, SRSF4, CDK4, CCT6A, SCARB1, RPS5, TRA2A, MSC, CBX3, MT1A, ZNF516, MRPS35, RBM42, PSMB2, GJC3, CMPK1, PSAT1, NDUFS5, CNIH3, LSAMP, MRPS15, ATP6V1B2, GTF3A, AK2, KDELR3, RPS3A, CDC123, SKAP1, MYO5A, NME2, MMP8, MRPL37, ACP5, PRPF40A, CYP1A1, ETV7, YIF1B, SOX4, CMTM7, IRF2BP2, RPL32, SHMT2, PFN1, RUVBL2, ARRDC3, RPL26, LSM7, MYC, NUDC, USP48, RAB38, STRAP, HOXD4, MCUB, PPP1R15A, VCAN, PTEN, RPS8, MICB, SNAI2, CBR1, RPS11, FBXO2, HDLBP, RPSA, DYNC1I1, RPS10, ARPC3, NCAM1, SLC43A1, POLR1D, RPLP2, FAM32A, PSMA4, PKNOX2, EBNA1BP2, LSM4, IMPDH1, HNRNPM, PLAT, CSDE1, PIR, KPNA6, SRSF11, RPL35, SET, ELOVL5, INPP4B, IL27RA, ABCA1, TIMM29, C3orf70, IGFBP5, ETV1, MBNL2, CSTB, RAP1GAP, PTGES2, GTF2F2, CD4, ITM2B, DKC1, FKBP4, POLR2E, FOSL1, NRAS, EIF5B, GPATCH4, DPP6, POMP, RPS16, LPL, CYP51A1, ANKRD27, FRZB, SNRPD2, PLTP, CNN3, EIF4E, NIBAN1, SLC25A5, TROAP, DCBLD2, KCTD15, MTAP, ILF2, MCHR1, TRAP1, NAA10, TPM4, SLC25A6, DDX21, RPS27, FARSB, HRH2, RCC2, NBL1, KDELR2, RXRG, MCOLN2, NAPA, PBK, MARCKSL1, LCP2, UBD, PSMB7, ATP5F1A, PDLIM4, TMEM147, L1CAM, GCNT2, SLC13A3, COL18A1, TIMM17A, LDHA, RPL35A, HNRNPA2B1, LARP4B, ENAH, MICOS10, SAR1A, EIF3E, RPS18, IFI16, RPL27A, P2RX7, ANXA3, CAPN2
Column: table_s2_markers_elad055.xlsx-Melanoma_GSEA_state_markers-Transitory

Genes (471): PSMB9, CSGALNACT1, RAB27A, UBE3B, COL16A1, AHNAK, CAV1, SELENOH, LAMP2, EZH1, IL6ST, PNISR, CAPN3, ITGB8, CREB3L2, ATP6V0C, DAAM2, IRF4, SDC4, XAGE1B, CYB5R3, DUSP23, CHST11, LONP2, GSN, TLN1, RAB34, HLA-E, MAFF, SLC26A2, SELENON, SLC38A2, FBXO32, MMP14, OSBPL3, SCARB2, WHRN, ITGA7, TOLLIP, MYEF2, EMP1, KCNA7, HLA-C, SIRPA, DNAJB6, BCAP31, CNDP2, PERP, SPON2, GRN, TNFRSF12A, PSAP, HSPB1, SYNE2, SERINC1, NLRP12, HSP90AA1, G6PC3, HMGN3, CD82, H4C15, TMEM106C, PKM, AGA, TPP1, ENTPD6, FOS, ITGA3, DDR1, NFKBIA, ID2, CPVL, SKP1, DIP2C, SMIM14, FUCA2, STRIP2, DHCR24, HLA-A, NDRG1, TSPAN3, GPR155, JUN, ZBTB8A, TSPYL2, OSTM1, SLC2A3, CYP4V2, AP2B1, VSIR, APLP2, SELENOW, SLC24A5, NICOL1, EVA1A, SNURF, FKBP1A, POU5F1, KRT18, APOBEC3F, IGSF8, THBD, SYPL1, PYGB, ITGB3, LAPTM4A, ZMYND8, SYNGR2, CD164, AKAP13, CERCAM, QPCT, MYO1E, ZNF706, ARHGAP31, PRPS2, TJP1, MCAM, SHC4, BTN3A2, CD109, BHLHE41, SQSTM1, TMEM109, CRELD1, TMED10, ARF5, HFE, ALDH1A1, LTBP3, CD151, NT5DC3, NEK9, TIMP3, CEMIP2, BMPR1B, GDI1, FAM3C, GABARAPL1, SLC7A5, S100A6, S100A1, ATP2B4, TXNIP, CSNK1D, ST6GALNAC2, IMMP2L, PCNX2, TMEM255A, CBLB, PPP1R9A, HEXIM1, OS9, SFT2D1, MEFV, ELK3, LRP1, SCCPDH, TBC1D10A, IFI27L2, EGR1, PRDX1, TMBIM4, CAV2, WSB1, S100A16, MOK, MARCHF6, GPNMB, ROPN1, FKBP10, BIRC7, CAT, KTN1, APOL1, MAN1B1, BAIAP2, CXADR, ACTN4, GJB1, GBA1, ITPR2, GNPTG, TAPBP, G6PD, VAT1, PPL, HSPA1B, DPYSL2, ERBB3, SGCD, ATP1B1, HLA-B, TMEM219, RERE, KIF6, NPC2, CLU, NFE2L1, LYRM9, POLR2F, HDDC2, LGMN, CYTH3, FYB1, SERPINA3, FBLIM1, CSRP1, CNP, TMX4, LARGE1, ETV5, CTNNA1, CRX, PARP14, CST3, CHRM3, CDH19, PRSS23, STOM, SGK1, IKZF3, IER2, MT2A, MATN2, SPTAN1, EPCIP, PRKAR1A, TMEM35B, NUP210, YWHAQ, PTPRM, TOB1, DAD1, DDIT3, MELTF, FAM234A, DYNLRB1, ATP1A1, ASTN2, SLC5A3, PROS1, LAMB2, RNF157, ATP6V1G1, PDLIM5, SERPINE2, GDF15, FLNA, ERC1, CASTOR1, CDH1, IGF1R, CTHRC1, SOX13, CCND3, ZKSCAN1, PDIA3, NSG1, IFI27, GOLM2, H2BC5, KRT10, CSPG4, SHISA9, CTSB, CES3, CA8, ACSL1, DDB1, TIMP1, CELSR2, ATP6V0A1, S100B, STX7, CHPF, IFI35, CPQ, SLC16A4, CD59, DAG1, ZBTB38, PPT2, TSPAN7, ZNF841, RAB17, MYO1D, LYZ, HEXA, TMSB10, SERPINA1, SDC3, RTKN, OSBPL5, PMEL, MIA, SORT1, CREG1, AGRN, ATP6AP2, SPP1, VAMP8, SF3B5, ATP6V0E2, RPS4Y1, OGFOD3, MTLN, ENDOD1, ARHGAP18, PACSIN2, BIN3, DDX5, IRF1, CD47, ARGFX, PLEKHB1, CYSTM1, CDKN1A, CTSO, APOC2, EXOC7, JUNB, MYH9, SNX9, PCDHGC3, SRSF5, DMXL2, EZR, SYNGR1, TES, LY96, ATCAY, TIPE1, TNFSF4, ATP6V0E1, FASN, TMEM98, SUMF2, SNCA, IGFBP7, CD44, TRIML2, PDE4DIP, MAGED2, ITPK1, ADIPOR2, BBLN, GLTP, EIF5, ATP9A, LGALS3BP, GLCE, IGSF3, FGFR1, DYNC1H1, CELF2, REEP5, USP11, APOD, APOE, UBC, INPP5F, MRPS6, WBP2, EIF1, AKAP9, LMBRD1, NAV2, TM4SF1, ENPP1, SAT1, A2M, CTSD, NPC1, SIX4, RDH5, ARF3, DDIT4, CCL22, KIF13B, MPZ, ATF6B, STMN1, EEA1, H4C14, HSPA1A, DUSP6, P4HA2, SVIP, MEF2A, B2M, GLUL, PRAME, CLMN, NHSL1, AEBP1, NOTCH2, TSC22D3, DHRS7, PLP2, SF3A1, LY6E, NEDD9, TIMP2, LOXL4, EMP2, CDS2, COX7A2, MDK, CDC50A, QDPR, CTSA, ISCU, SLC7A8, LRP10, STAT3, LRPAP1, HLA-F, ANXA1, SNRPN, TMBIM6, PLEC, MSI2, TGOLN2, SLC39A14, CLIP1, ABCB5, SEC11C, FCGR2A, PDE4C, FOSB, SGCB, DOCK10, LMF1, NRXN3, FOXO3, ZNHIT3, FKBP5, RGPD5, ACSL3, UTRN, ARSA, PLXNB2, BCL2L13, GOLGB1, NR4A1, ZBTB20, GAA, TYR, SGCE, ALPK1, ATP6V1E1, MED15, TEX2, HEXB, S100A13, RNF213, MFGE8, STAT2, MBP, VGLL4, RHBDD2, APOC1, ACTN1, MYO18A, AOPEP, CCL5, ZNF331, HLA-G, CD58, LGALS3
Column: table_s2_markers_elad055.xlsx-Melanoma_GSEA_state_markers-AP1

Genes (491): ADORA2B, TERT, PGCKA1, AQP1, ANKRD10, SOD3, CXXC5, ABHD2, NNMT, ACSS2, ETFA, SERINC2, PTGS2, PDE4D, SERPINA3, RNF130, MEST, BMERB1, TXNDC5, EEF1AKMT1, GBP2, CCDC124, SLC20A1, FCGR2C, IFNGR2, LGALSL, TMEM45A, IER3, FSCN1, FBLN5, ALDH3A2, MVB12A, MAGEC1, DOCK5, AGMO, SRPX, APP, PTK7, MUC5B, PDE4B, USP11, CAMP, DNAH9, LDHA, LAS1L, DYNLT3, ZNF512, LAMA5, RYR2, STX8, RICTOR, PCMTD2, RUBCNL, CLDN11, HPCAL1, SHMT2, PYCR1, RBPJ, GADD45B, CCN2, TIPARP, LRATD2, SPP1, ATP1B2, PDIA6, GPR37, SERPINF1, MAGEA4, GNAS, SPON2, TOP1, CDON, SEC23B, PJA1, CP, PURA, LSM7, RCC1L, JAK3, AZGP1, CTTN, SKAP2, RGS5, TRIM9, ALKBH3, MRM2, LAMA4, LTBR, SAA2, ELMO1, IFITM1, SUCLG2, MGP, RCAN1, RDX, SMUG1, MAGEA10, PHC2, QTRT1, CTNNA1, PDK4, NCBP3, IDH3B, HMGB1, MAP1B, HM13, TFAP2B, AHR, FKBP9, NID1, CTNNBL1, CLIC4, SNORC, PELO, CD302, TNFRSF11B, MT2A, RND3, COL5A2, IL13RA1, LOXL2, PDLIM2, HIKESHI, CSGALNACT1, GSS, TENT5A, EPN2, ETS2, VIT, GNG7, NDUFA11, LOX, HID1, CUX1, SMIM3, NPAS2, ATG16L1, CAVIN3, GAMT, SRPRB, ITIH5, SPRY4, DDX3X, C1QTNF3, FNDC3B, PDGFA, RCN1, RBP1, PDCD6, MKLN1, ITM2C, LOXL3, COL3A1, NDRG1, ZCCHC24, FAM20C, SNX10, SLC12A2, ATP1B1, PRNP, FST, MYO7A, SLC35F1, DDR1, ERRFI1, CD96, RHOB, FOXP1, IFRD1, NFATC2, SFRP1, CDH2, NDFIP2, TM4SF1, FN1, SINHCAF, ANKH, SGCB, ERV3-1, KMT5A, SMOX, MGST2, DOK5, CAMK2N1, MARCKS, TSPAN13, DZIP1, DHRS3, YES1, CSRP1, EFR3B, INTS10, SHISA2, CADM1, NFIC, TESC, TMED9, NFIA, MAP3K13, SDC2, F3, CSNK2A1, CRYAB, GAS7, NAXD, CD163L1, SLC12A7, ECE1, TAX1BP1, ARHGAP29, PTPRZ1, STMN3, RAI14, TTC14, SLC38A1, ITGA2, MAGEA1, SNED1, PXDN, TF, CHI3L2, INSIG2, GALNT5, CACNA2D4, SLC1A3, DPYSL3, IRAK1, CNOT9, RPS4X, FKBP5, KRT18, EFNA5, KYAT3, COTL1, LAMC1, RPS6KA3, PGK1, CALCOCO1, BORCS6, CIB1, FREM2, ITGB3, SPRY2, ABCA8, SEMA3B, PIN4, FABP7, APMAP, INSR, MGAT5, PFDN4, SPARCL1, SLC25A37, ASPH, CST3, CHSY1, LIFR, NREP, MTRR, KCNN4, ENPP2, RAMP1, KCNK5, HDAC8, GMDS, MRPS5, ESYT2, MRPL23, DKK3, PHLDA1, TM9SF2, GPC6, CLN5, GNG4, OSMR, FAM20A, CTDSPL, NBEA, BSG, CDC25B, ARRB1, ABCA6, ETV1, CDC42EP3, PRPF6, TNFRSF19, NCOA7, GNG11, AMOTL1, CALD1, CLU, SERPING1, CHPT1, PLAC8, MAGEC2, ANGPTL4, TBC1D8, EXOC3, PLEKHB1, TPST1, F5, OGT, HNRNPU, TNFRSF21, AFAP1, CHL1, PPP3CA, APLP2, SDHA, ITIH6, CRIP2, FHL2, FAM32A, ICA1, KIAA1217, IGFBP3, FANCL, ELOVL2, SRI, SLCO4A1, MT1X, CRIM1, STEAP1B, RIN2, DNAJC3, SND1, AQP3, COQ8A, CYB561, CHN1, COL6A2, HK1, EXOC4, MRM3, PRDX2, SSR4, TUSC3, CYP4X1, DPYSL2, NET1, CFI, SYNM, IGBP1, SMC1A, SRSF6, COL6A1, SMARCA1, ITGB8, DUSP1, SERPINA5, SLC39A3, FCGR2A, DCUN1D5, PKIG, AKAP12, TTC39C, AMD1, B3GNT7, RPS17, PRKCA, GOLGA8A, SNRPN, CEACAM1, NDUFB11, CAVIN1, RNF145, FEZ1, LPCAT1, PXN, NRN1, PMP22, PLCG1, BIN1, FMOD, PDIA4, MAP1LC3A, P4HA2, COX7C, PET100, NR3C1, IL1RAP, HK2, GABRA2, SEPTIN8, AKR1C3, DOCK4, ZDHHC20, S1PR2, PDLIM4, NRCAM, RBM19, GRPEL1, SERGEF, REM1, TRAPPC5, PIEZO2, N4BP2L2, SH3KBP1, TIMP1, PAGE5, ITGA10, EFNA1, SNURF, TGM2, ITGA6, PSMB6, GGH, GTF3A, CLPTM1L, RBMX2, FKBP4, NUDCD3, SPARC, TFG, NUCB2, ARB2A, WIPF1, SH3TC2, ADAMTS1, UBE2H, NGEF, MAOB, NDUFS4, IP6K2, PLTP, MRPS22, CHRM3, ECHDC2, TFAP2C, BORCS8, DNPH1, SNRPB2, BTBD3, GGT7, FHL1, TBC1D4, SBSPON, ARHGEF12, CPVL, PLPP5, KIAA0040, ALDH1A3, TRIM44, RELL1, HIBADH, ITGB4, GRIA2, CLIP4, TIMM17B, BAGE, COL1A2, WWTR1, GLI3, ST6GAL1, CD9, POGLUT2, LTBP3, AHCY, LAMB1, SPATA13, S100A16, PTCHD4, LPL, CDK2AP2, EDIL3, FKBP10, ADCY2, HAPLN1, SH2D4A, SSBP2, BRD9, FGFR1, BIVM, PLOD2, SDC4, DPYD, HIP1, FAM156A, PPIC, VAMP5, HLA-DPA1, MRPS6, ELP5, PCOLCE, SAA1, ANXA2, PFKFB3, SUSD5, EEF1E1, C1orf198, TNFRSF10B
Column: table_s2_markers_elad055.xlsx-Melanoma_GSEA_state_markers-AP2

Paper: PMC11979751 (part 5 of 5)
